Paper: PMC9304787 (part 1 of 2)
Gene lists read by software from the paper's tables and supplementary files (Rummagene). Names were converted to human gene symbols, whatever the organism studied; row order is not kept.

Column: mmc9.xlsx-Table_S9-Dog; mmc9.xlsx-Table_S9-Human; mmc9.xlsx-Table_S9-Mouse
Caption: Supplemental Table S8
Genes (19): CD9, NFASC, MAG, ERMN, GPM6B, CNTNAP1, OPALIN, EIF2B4, BCAS1, AFG3L2, OMG, MBP, CNTN1, CNTN2, TUBB4A, CADM4, JAM3, CD81, PLP1

Column: mmc3.xlsx-Table_S3_1-Protein_Name
Caption: Supplemental Table S2
Genes (2322): OGFRL1, MYO5A, PDS5B, SYT10, CD38, CDK3, ISOC1, MAPK1, YLPM1, DIS3, SRSF5, NES, MECP2, HNRNPA2B1, FAM50A, ZC3H13, PRKAA2, ZMAT2, ZCCHC8, NT5DC1, STAC2, CTH, SNIP1, TH, ABLIM3, PLS3, GLCE, DDX24, CRYL1, CAMK1D, COX17, TMEM132B, TIAL1, UNC13B, SNRPD1, F13A1, SEMA4G, APPL2, FERMT3, POGZ, WAPL, GPD2, KTN1, RTP1, GMIP, TRIM36, NPDC1, DYNC1I1, ADAM22, MED8, DOCK10, SAE1, PCP4, ATP2B1, GTPBP4, GRID2, FLNB, SLC29A1, GFOD2, ETFDH, UNC5B, MED14, ACAA2, RBBP4, MTR, CRTC2, CDC50A, DMGDH, PSD, BRD4, LSM14B, METTL1, STRBP, DCTD, EFCAB8, AIFM3, PLXNC1, ARPC1B, GRIA4, BCAM, SNRPG, IDH1, STXBP2, PAK6, ATP1B2, RCN1, ARID1B, ITM2B, HPCAL1, CORO7, ZDHHC9, LSAMP, NSRP1, THRAP3, SLC38A3, MYO1C, HSPA2, MAZ, EHBP1, EDNRB, CAST, NUMBL, YWHAE, CYRIA, TTYH1, PRRT1, SH2B2, ALYREF, HMGN1, CAMK2G, RNASEH2B, MXRA8, TANK, VRK1, SIPA1L1, TMEM40, CKB, CWC27, COLGALT1, HNRNPDL, ZRANB2, FN3KRP, ACSL6, PPP2R2A, NETO1, SP4, DGKZ, NOP58, CFDP1, ASPA, GOLPH3L, RASGRP2, WASF2, GPD1, KCTD12, TOLLIP, RELN, SLC25A12, POR, DNPH1, PARVA, ZNF280C, RBM15, GPSM1, BTBD8, HEXIM1, STMN3, CBLN3, ZEB1, DDX17, ISLR2, RXRB, HOOK3, SLC32A1, FLOT1, MARS2, GRIA2, ST8SIA3, KCNT2, PPP4R3A, CPSF7, SYNGR3, THOC2, RASA3, CLDN7, SCN4B, NGEF, ACIN1, RFC1, SLC22A6, AVIL, SLC25A4, LRRC73, ACO2, GNAI3, AK2, NLGN1, OSBPL3, SRGAP2, CYB5A, LYAR, RNF113A, AJM1, PCF11, AK5, SYN2, HOMER1, CDK17, FNBP1L, UNC13C, IFT140, LAP3, CORO1A, CLDN11, PBRM1, SCAF8, ESYT1, PENK, LZTS1, CLCN2, KDM3B, ADH4, RAPGEF5, CHD5, YWHAQ, DAB2IP, MMGT1, TXNDC17, PHOSPHO1, PPFIA4, SART1, TMX1, ACSBG1, LMAN1, RPH3A, DCHS1, LPCAT2, NRN1, KCTD16, HPX, IGSF9B, FAT2, ELAVL4, PPP4R3B, DNAJC8, CAT, ITPRID2, AHCYL2, H1-4, TPPP3, NMRAL1, HDAC3, GC, GNG13, GDPD2, EIF4A3, HEPACAM, POLR1A, CFAP410, MEGF10, CHTOP, FADS1, VGLL4, PTPRN2, NUP210, CTNNA1, PRKCQ, EFNB3, RBM12B, PLXDC1, NOC2L, BAK1, SCAMP5, PTMS, RAB13, BBS2, HTR1B, HDAC9, DHDH, SF3B3, FBP1, AP1B1, PCNP, NPC2, MCCC2, NCAPH, SFT2D2, CHCHD2, SFPQ, SIRT2, CCAR2, RAB37, AFAP1L2, RTN4IP1, DMD, PDE1A, TCAF1, GPRIN3, HNRNPUL1, PARVB, PLCH2, PRDM15, SUN1, LARP7, HMGB1, CPNE5, ETFB, PHACTR1, SPATS2L, IRF2BP2, RBBP5, MLF2, MOXD1, HYCC1, SHISA7, RCOR3, RSBN1L, NME1, THSD7A, ALCAM, MIA3, RUVBL2, CLIC4, PDE7B, EEF1A2, MDK, RIC3, PEX5L, EML6, RPA2, GAL3ST4, POM121C, DAAM2, PIR, PAFAH1B3, FAM234A, ETHE1, DPP10, PLPPR3, DAG1, ATP2B3, TLE3, SNAP29, UBA2, ZNF48, SMARCAD1, NOSIP, SVIL, MACROD2, SYNPR, FBLN2, LRRC7, TOMM34, DHX38, MLC1, TJP2, ABLIM1, CTNNA3, ATP6V0C, CACNA1E, SUPT16H, BTBD17, GRB14, PLRG1, LRP1B, MSL2, HSPE1, ARAP2, SET, PTGES, COTL1, MICU1, ZDHHC17, CDK6, PLLP, MLLT11, CNNM1, PAFAH1B2, ARPC5, CHCHD10, STXBP3, MCU, CPEB4, PSD3, KIF5C, SV2B, HAUS7, RASAL1, CHERP, SMARCA4, GMPS, CHML, CDH13, TUBB6, PIANP, SP1, FAM169A, PTPRF, CAPN1, MSL3, NSUN2, DTYMK, BAIAP2L2, CDH9, AHNAK2, PPTC7, PPP1R9A, DAGLA, CBX6, DHX36, ADCY1, FAT3, HTATSF1, LMNB2, SRBD1, CIT, MYO16, HAPLN3, SAP130, UBE2E1, LAMP2, PHF14, PTPRN, TARS2, CRKL, PRR3, DKK3, RAPGEF4, KCNB2, LRRC20, SRSF4, SEPHS1, FABP3, NPTX1, SMNDC1, PSAT1, KNG1, PRPF8, SQOR, NUCKS1, ITGB5, GABRA6, PDE8B, DOC2A, CACNA2D2, ARIH1, SLC1A3, CPE, U2AF2, MCTP1, VCAN, GABBR1, CDT1, THOC6, SERF2, TMEM266, FAM163B, CADPS2, FRG1, JAKMIP1, CRNKL1, SEMA4A, ACE, CDH8, EPB41L2, STUM, UGP2, BAG3, CACNG5, SYNDIG1, COBLL1, MOG, TMEM164, CNNM3, PARN, ERBB2, HS1BP3, RPRD1B, CHGB, GABRA4, SRCAP, AHDC1, SARNP, OPLAH, CDCA3, GTPBP1, NSMCE1, KALRN, SNRPA, NOL12, TRIP10, LTA4H, SNCA, SOX21, HDGFL2, MMP15, TOM1, VIM, EPB41L4B, DHX15, ZBTB40, PDCD4, SCAF4, FAM171B, TMEM201, NUP98, PPM1E, GNG4, SEPTIN4, G3BP1, RAB3B, VSTM2A, PYGM, PRPF38A, MPP7, TM6SF1, NFIA, CHL1, TPR, WDR43, HSF4, SPIRE1, RRP1, PARS2, MAPT, ECI2, ANKRD63, RIMS2, ABCA5, BZW2, CPOX, GTF2F2, GRIN2A, ITPKC, RING1, CLCN4, STOM, PCP4L1, SUPT5H, HDGF, TOMM70, DDX39B, REM2, ACADS, PAM, COL2A1, DPF1, ARPP21, PDE12, ROBO2, GFPT1, GSTM3, SLC1A4, USP39, GTF2I, TWF1, DEF8, SPART, TXNL4A, RBM33, CPT1A, SLC43A3, XTBD1, RIMS1, CBX8, NCDN, EPHA4, ACVR1, PES1, ARID1A, JUP, SEPTIN9, PLSCR1, SELENBP1, FKBP4, CCDC28B, NECAB2, FRMD5, TMPO, MICALL2, CXADR, SMC2, UACA, RBM45, ECHDC1, WDR17, HMGCS1, TRIR, OPA1, PAXBP1, VAT1L, EHD4, GABRB1, ILKAP, DIDO1, PDLIM5, PDZD2, SPIN1, CYSTM1, RNPS1, NAPB, ABAT, DYNLT3, HSD17B13, TGFBI, KDM1A, GRIK3, LBR, RASA4B, LSM2, HYOU1, ADAR, ATRX, NOLC1, PCYT1A, SPG21, TECR, CADM4, RBKS, THEM6, ABR, WBP4, HNRNPM, BCL2L13, CDK19, RBM5, STX1A, RSPRY1, SNU13, PFKFB2, GAP43, SHISA6, ZNRF2, PCBP2, ARHGAP31, TUBB2A, IGSF1, SERPINH1, MEIS1, TRIM28, DUSP11, TMLHE, UBE2I, LRRC4C, KIF5B, THEM4, KIAA1143, NDUFA9, PCBP3, PPP4R1, STAG2, GRIA1, TERF2, API5, BACC1, ARHGEF18, SIDT1, SLC25A25, TMOD1, PAF1, H1-0, P2RX7, PRPF4, NIFK, ANPEP, ACTN2, TBR1, DGKI, TCEAL1, RNF114, CSMD2, NIBAN1, LMNB1, SNRPD2, BCHE, GLG1, ZBTB18, USF1, CIZ1, TLCD3B, TAGLN2, VIP, TRAP1, NECAB1, JPH1, PLEKHB1, CA7, FUS, LAMA1, RTF2, SNX18, OLFM2, AUH, PRXL2B, DLGAP3, MX1, TSPAN18, GABPA, DNASE1L1, ILF3, YJEFN3, TRIM46, COL12A1, SCAF11, ZKSCAN1, EHHADH, NRP2, HNRNPH2, SDK2, SELENOI, TRAF3, INTS4, JUND, WTAP, CEP41, CAAP1, PYCR1, NCK1, POLR2B, PHC3, DOP1B, PRRT3, PC, HMGB2, CHCHD4, INPP5K, CIC, PRKG2, RIPK2, PHF2, DOCK2, HDAC2, BCAS2, CBX3, DYNC1I2, NRP1, ANP32E, SEC23B, TTC5, DTNBP1, MGARP, FBXO45, MYO1D, TMEM163, SCN3B, AKAP12, PLCB1, SLC14A1, KNDC1, ARPP19, VDAC1, SLC25A18, SMAD4, CRMP1, BLVRB, CDKN1B, SYNGR1, PRNP, ADGRB1, PHF6, SNRPB, COX7A1, MAP1S, VCL, DYNC2I2, NWD1, STXBP6, CD34, STAG1, SRSF10, SYNGR2, AK3, ZNF428, SCG5, INIP, JPT2, IGF2BP2, APRT, LIN54, SLC8A1, NELL2, CWC15, H3C4, PPP3CB, CCDC88A, MORC2, NOG, GPR149, MAP1LC3B, POLD3, SLC20A2, HIRIP3, ALS2, ELFN2, HDAC1, VKORC1, CYS1, SIRT1, POLD2, IK, PABPN1, ZNF326, AGT, RAP1B, MARCKS, SLC4A10, CLDN10, UBR5, CCAR1, SCEL, DDX39A, SCRG1, MAGI1, TMEM132C, H2AX, MCAT, GABRA1, HIF1AN, GABRB2, SLC10A4, RGS3, HSPA12A, FUBP1, PAPSS1, SHISA2, CA2, GUCY1A2, LINGO1, TERF2IP, POLR2C, PRRC1, GCAT, CNN2, DDT, EEFSEC, SLC30A3, XRCC1, BCL11B, ANXA4, CCSAP, PHIP, KHDRBS3, HNRNPAB, KCNIP4, WBP11, RPA1, CD44, ARID4B, GTF2B, GATAD2B, FKBP5, GALT, PXN, ADGRG1, RO60, IGF2BP3, ITPR1, RGS14, SORBS2, BOD1L1, AGRN, RSRC2, RPRD2, EPHB2, RNPEP, ICAM1, HINT2, CSTF3, GNAZ, VMA12, FBXL16, DCC, OSCP1, SF1, NRIP3, RCC2, FOXK1, NXN, PSMB8, COL11A1, IGFBP5, GABBR2, PRKAR2B, G6PD, CTNND1, GAS1, LGI1, SCAF1, COL1A2, PRPF3, U2AF1, PKIB, H6PD, BCAR1, CHAT, HEBP2, PDE10A, PRP4K, DDR1, NELFCD, WAC, BRI3BP, ALDH1B1, PDP1, IMPDH2, RALB, TP53BP1, TCEAL5, MVD, GALK1, PFN2, HNRNPF, ATP8A1, CHAMP1, WDR12, NRSN1, PLXNB2, PRKACB, IKBIP, STRN3, DDX46, HCCS, PAG1, LMNA, GPRIN1, SENP3, UNK, EGFR, CD9, ALDH4A1, CCK, NCOR1, SYNPO, FBLL1, EPB41, PTPDC1, FXYD6, TIAM1, MTRR, SIRPA, RTF1, CHD4, PYGO1, ANXA1, RBM8A, KCNQ2, GPALPP1, GLRA2, MTA1, SEPTIN6, PEAK1, RBP7, EML4, ARHGEF6, TMEM38A, GPR37L1, MTSS2, PIGG, UBE2E3, FXYD7, TENM4, ATP2C1, SPOCK1, PRKCA, PDLIM7, UBXN7, MBD3, RBFOX1, NCAM2, ACAA1, ATP2B4, HSD17B4, VMA22, SNRPC, RNF20, LEMD2, RGS17, ELOVL2, SEZ6, KCNB1, SPPL2A, GRID1, BCL7A, ZC4H2, TJAP1, GALK2, STX2, ARSB, TNC, HNRNPA0, CALM3, OSBPL1A, ARL14EP, PDPN, AGK, RPA3, ELMO1, GRHPR, DPF3, SEPTIN7, ENPP6, ME3, NRIP2, NOP53, HNRNPA1, RETREG3, TINF2, SH3BP4, SAP18, RSL1D1, PUS7, EFNA3, MPZ, SHF, SLC12A2, FIS1, ZNF207, EED, SSR4, BUD31, MED4, DOCK11, RBM12, UNC5A, RBM10, NIPBL, SARS2, EPS8, FEN1, PTK7, SYT6, CACNA1A, CTDSPL2, RAD21, DYNLT1, CHD2, NONO, JPH4, PTGDS, NOVA1, DNLZ, MCM5, PRPS2, STAT6, ELOVL5, INPP5J, MYT1L, LGALSL, NSG1, HCN4, STEAP2, EPB41L1, ELAVL1, ECH1, YTHDC1, PAICS, NOP56, CNST, SYT5, TMEM178B, RAP2B, SEMA7A, CAMSAP3, PCBD1, BUB3, CHRM4, ZBTB47, ACAN, TGOLN2, DENND4C, MORF4L1, KDM5A, CAPS, TMSB4X, TRPM3, NAV1, CAB39L, BANF1, SF3B4, RHOB, YIPF6, PACSIN2, GNG5, PNN, TRADD, OPALIN, AKAP8, GABRA3, MAVS, PCSK2, ZC3H4, CAPN2, KIAA1217, MTFMT, MAPRE3, NFKBIE, LIMCH1, FNBP4, HDGFL3, MORF4L2, KHDRBS1, NCBP3, GFUS, PRDX4, ACHE, NUDT19, HNRNPUL2, SMOC1, CSDC2, SLCO3A1, SDC3, PON2, PALM2AKAP2, NCBP2, SART3, ACOT7, CADM3, MOB1A, GLUD1, POFUT1, NFIC, EFTUD2, MPP2, PLCB3, RBM25, BMS1, ERGIC1, ANLN, SF3B6, MPP1, BPIFA2, PPP1R10, BBS7, MBNL1, ARL6, DPY19L1, FOXO1, TLK2, DDAH2, ASAP1, CA4, TRMU, NPY, MNAT1, TRA2B, UBR7, SLTM, ZHX2, NEU1, L2HGDH, PPM1J, FHL2, S1PR1, SCP2, TIA1, ANXA5, AAMDC, RBM15B, DCUN1D5, C1QL3, TOP2B, KIT, AGO2, ROMO1, THUMPD1, SHISA4, SMARCB1, NUP62, CIRBP, APLP2, FILIP1, GCFC2, LEPROT, DMAP1, ZNF316, NCOR2, ARHGAP26, FLRT2, NPC1L1, FHL5, TRIOBP, PPP1R18, HOMER3, DLG4, LIG3, DHRS7, NCBP1, OPRD1, SFRP1, NASP, ILF2, MAP1B, RPS6KA2, PLPPR1, SYT2, LPCAT4, SATB1, EPHB1, CALCOCO1, PLCL2, TCF25, NHSL2, ADCYAP1R1, PHF20L1, PDYN, TSLIG3C, MSI1, PDLIM4, SUOX, MPPED2, PRPF6, PPP1CC, SPAG7, RBMX, CRABP1, S100A8, PTPN5, SRRM1, POLR2H, UHRF1, SRCIN1, EPHX2, LSM14A, MBOAT2, PLIN3, KHDRBS2, MAP2, HMGN3, SCN1B, GPRC5D, TBL1X, KCNJ4, SUMO3, STMN2, SIPA1L3, PTBP1, EPB41L3, SORBS3, VLDLR, ECI1, LUC7L3, SESN2, LGI2, ATP6V0A1, RRM1, GSTA4, LUZP1, RNF40, PDE1B, SYNE2, P4HA1, FRZB, CENPV, MATN2, PGAM5, P2RY12, PTPN2, LENG8, LUC7L, USE1, DDX5, DLG1, SNRNP40, LIMS1, ARHGEF5, CACNG8, OGDHL, NSMF, INPP5A, ADCY8, STON2, ADAM11, ELAVL3, TRARG1, CDK18, UTP20, GPS2, RIOX1, MACROH2A2, DCLK2, CDKL5, RPS6KA1, KIAA1549, MKI67, TOP1, PHF21A, HDAC5, DEK, TAF4, NELFE, AP3S2, CD82, MED1, SPTB, IRF2BP1, HMGA1, SLC2A13, PLCB4, DAZAP1, ASPH, CSK, SNRPB2, MYH14, VSNL1, EEPD1, CBLN1, DBI, SLC2A1, RAP1GAP2, DEF6, RAD50, PALMD, MAPKAPK5, UHRF2, SREBF2, GRK2, PKP2, H1-5, POLR2G, CREB1, ZC3H11A, GNB4, KHSRP, SRSF1, IFI44, DECR1, SAP30BP, SV2C, SGSM1, NAB2, HSDL2, GRIP1, SCAPER, PYGL, DLG2, MASP1, PLEKHO2, MICU3, TFAM, DIRAS1, PHLDB1, ATAD2B, DIPK2A, NPTXR, TYMS, SAFB2, SULT1C4, LDB1, ADARB1, PNO1, SLC4A4, SLC35F1, ILK, SMIM20, MEIS2, KCNJ16, DNAJC9, EPHB6, UBASH3B, PUF60, CARMIL1, NANS, KIAA1549L, TPBG, TPM1, SNX5, ATP6V1G1, NOTCH2, NCAN, DNAJC12, TACR1, CLTA, RAI14, CKMT1A, KCNJ10, SLC25A5, BCAS1, WDR33, OPRL1, RGS6, NEBL, ZMYM4, LYN, HNRNPH3, LIMA1, SNRPD3, SCRT2, SNX9, HPCA, GALNT2, KCNA4, NCAM1, CHN2, SOBP, UBTF, SCN2A, FGD4, RTN4, NUP37, GUCY1B1, ALDOC, CREBBP, GAR1, APEX1, SUN2, SLBP, PELP1, NUP155, NUP107, GTF2F1, PLSCR4, PDLIM1, EP300, LMO7, OSBP2, ASH2L, STON1, MAX, PRPH, TUT1, ERC1, C2CD2L, KDM2A, PCIF1, TPMT, GYS1, CAMK2A, PSPC1, BBIP1, ZCCHC9, ADAP1, PRTFDC1, SLC24A2, COL4A1, RGS9, PKP4, MCM7, GNAL, BAG1, LRFN5, ASS1, MACROD1, MTSS1, SERPINE2, SRPK1, PLCXD3, CBX2, CBX1, ZNF830, MRTFB, EIF4ENIF1, SERPINC1, DAO, DEGS1, RIGI, NDRG1, INTS12, GNS, NT5DC3, OTUD7B, NT5C, NFAT5, CBX5, ACTN1, VASP, CORO2A, SNRNP27, FBL, KLHL5, DGKH, HINT3, ZNF148, MGLL, TMEM120A, TPH2, GNG14, HDDC2, MDGA1, SLC9A1, RASGRF2, WNT5A, DNM1, CAMKK1, RCOR2, DLG3, ATP2A2, PKN2, RAB33B, ARHGEF17, AK1, BRD3, SDSL, CLNS1A, RGMB, RBM39, LHFPL3, GRM5, ZYX, EVL, USP54, ZNF638, LSM6, CNKSR3, CNBP, GLDC, NOS1, NT5DC2, ASNS, H2BC3, WASF3, PITPNC1, METAP2, NTNG1, IGSF21, TMEM117, RAB3C, PPM1B, PPP1R14A, NCS1, ZFR, LIN7A, RPRD1A, SDC2, HMGN4, ERBIN, SHANK1, BHMT, PREX2, PEPD, DARS2, ANXA6, SORCS2, GABRD, SLC60A1, GDA, PEX26, KCND2, CAMKV, ZNF385D, PCDH19, BCL9L, FKBP11, ALKBH5, AAAS, MTCL1, SYPL1, IRAK1, USP11, PADI2, SYMPK, ANKS1A, HDAC10, S100B, AKT2, ERH, CNR1, FIP1L1, RBM28, XKR7, GYG1, PCDH1, NFIX, SMU1, SYNCRIP, GRIK2, GARNL3, GABPB1, GTF2E1, TNPO1, AKAP13, BLVRA, RASIP1, KMT2A, PECR, MT-CYB, LNPEP, LZTFL1, OXCT1, CYB5R3, PHYHIP, SMARCD1, COL6A1, KCNAB1, FAM174A, BCLAF1, CACNA2D3, BCCIP, RGS8, MEF2A, SYNE1, CACNA2D1, NUAK1, QPRT, KCTD4, NUP188, PCSK1N, SMC3, JPT1, BCR, PNMT, LGALS1, ATL3, SF3A1, NCKAP1, RRP9, SHMT1, NFYC, APOD, KYAT3, APIP, KCNJ3, HNMT, NKD2, SYTL2, CMTM7, BSG, TPM4, PPP1R16B, CPPED1, DOCK5, AAK1, GNB2, TTR, ANK2, SMC1A, SLC25A22, ZNF512B, OGDH, DCPS, MYH10, COG8, HPCAL4, SORBS1, LPAR1, ENC1, EBF3, SLC8A2, PPIL4, PRPF40B, PM20D2, SLC7A14, ZFP91, TESC, NCALD, RELA, PTRHD1, TAGLN, EZR, MESD, ALDH1L2, NUP153, NPEPL1, CA8, STIM1, FBLN1, SCLY, GSTP1, DHX9, CYTH3, SRSF11, PPP4R2, DCXR, SMPD3, SLC12A5, ACTL6B, EFHD2, NCK2, ABCF2, CERS2, TSPAN2, HOMER2, CANT1, ACAD11, BOK, HNRNPD, ANK1, SNTB1, MAP4, SRSF3, SRSF2, PAK4, RASD2, SHB, SLC35D3, SWAP70, MYEF2, MCM6, VIRMA, MAP7D3, LRATD2, LRRC8B, AHI1, PLXND1, HSPB1, YAP1, PNKD, SATB2, ANKS6, PACSIN1, CPNE7, TUBB4A, CDKN2AIP, VAMP3, ACOX1, YY1, NRXN2, DNMT3A, THY1, SALL2, GRM3, RIN1, KIF15, CCDC88C, FYTTD1, EHMT2, PHF5A, ARGLU1, PSIP1, PURB, YES1, SUGP2, HSPE1-MOB4, TAFA5, CPSF1, PNISR, VAT1, SYNGAP1, TCEA1, YIF1B, OPCML, CADPS, SS18L1, MAP2K3, PHF24, POLE3, MIMS1, CCDC136, ATP2B2, SRRT, RSF1, PCSK1, HCFC1, ACAT1, PARP1, STMN1, TCF12, SP3, JMJD1C, PLXDC2, PQBP1, NDRG2, PHC2, NEFL, SNRK, PTK2B, DCX, TOMM40L, PSD2, DCBLD2, CNTFR, HSPB8, HCN2, SENP7, RTN4RL2, CENPU, C9orf78, PTBP2, TMEM41A, CPNE4, PLEKHA5, CYB5R1, TBC1D4, POLR2J, SLC1A6, CERS4, PBX3, CYP20A1, LY6H, HNRNPL, SLC44A1, VSTM2L, PDE4A, KCNA1, HIBCH, CTCF, COL1A1, SAFB, TBC1D9, ADAM17, SCIN, NEFH, KCNC1, IBA57, SRSF9, LRRTM4, WDR19, P3H1, DGKQ, ANKRD28, SERPINB6, SULT1A1, PRPF38B, MSH6, CPSF6, XRN2, CCNT2, TLN1, HNRNPR, STRIP2, CTNNBL1, ALAD, WASF1, CRTAC1, CNN3, ATF7IP, PIP4K2A, SORL1, ADD1, JCAD, SNRNP70, MED17, FLNC, RRP15, NWD2, VPS4B, PHAX, CALB1, PDK2, PDK3, CNTN2, MFAP1, RALY, ARHGAP29, DOCK8, HSD17B12, CACNG3, VEZF1, DCLK1, GNG3, DDX6, ITM2C, ADGRB3, PLCD4, GRM7, HSDL1, SUPT6H, SPARC, RBM17, ALDH1L1, HSD17B14, CACNB1, ERAP1, MYO9B, MSN, AAR2, TCEAL3, MXRA7, CASP6, CTTNBP2, ZFAND5, NIT2, DNMT1, GRIA3, IGSF3, RFTN2, NUP43, SMARCE1, COQ6, SF3B1, ACTN4, PML, SPARCL1, APH1B, PTN, GABRA5, SLC7A8, SRP9, UNC5C, SH3PXD2B, RBM26, PPP1R17, AP1S2, ADRA2A, EHMT1, DDX23, POGLUT3, LUC7L2, SLC25A13, CWC22, HSPD1, PDCL3, ASIC1, CLEC2L, TMEM67, TIMP2, SOD1, XRCC6, PARD3, CDH10, CAMKK2, S100A5, H2AZ1, REEP1, PLS1, CCDC184, PDS5A, RRBP1, HNRNPLL, RIMS4, TRA2A, FGF1, SRRM2, PTPRG, VAMP8, SDCCAG8, FDX2, HNRNPH1, ANKS1B, FABP5, RUVBL1, GDE1, SFXN1, ARHGAP32, MANBAL, NR3C1, FAT1, CACNG4, PLXNA2, STK10, LRRFIP1, NPAT, TCEAL6, STX1B, MGST3, PLOD1, CABIN1, SEMA4D, NDE1, DCP1A, WIPF3, MAP4K4, DPM1, AKAP17A, ZFP36L1, GUCY1A1, FHIP1B, NSG2, WDR47, LAMP5, RTKN, EFEMP1, ATP1A1, GPM6B, SF3A3, RPS6KA5, CYP46A1, PPP3CA, SNRNP200, PBX1, PTPRC, U2SURP, RBM14, FTL, ENAH, WWOX, FNBP1, SF3B2, C2CD2, GPR37, ZNHIT6, ITPKA, CWF19L1, SMARCD3, KCNAB3, FAM81A, SNAP25, DRAXIN, PCP2, QRICH1, SRSF7, ADCYAP1, KCTD8, AMDHD1, SLC6A17, DNM3, YJU2, SLC6A11, SELENOH, PPP3R1, ANP32A, FZD7, PPIG, PRAG1, ZNF512, KRR1, RAMAC, MACROH2A1, NTRK2, H2BC26, HCN1, FBXW9, PALM3, CSRP2, BST1, RALYL, ZFX, CTSH, ZC3H14, TRIM33, GPRC5C, MSH2, LRP8, GRID2IP, SF3A2, ENTPD3, BAG2, TCF20, SMYD5, ADNP, MRC2, GTF2A2, PAK3, THBD, ADCY2, YBX1, APMAP, TRPV2, TMEM271, CTR9, DGUOK, RBFOX3, PRKACA, SRSF6, ACTL6A, PRCC, SHISA8, NPM1, TMEM43, MC5R, PHRF1, RBMX2, ADCY5, INSYN2A, STK32C, MYH9, AKAP5, DBN1, KIAA0513, ZNF654, CLMN, GFAP, RBM6, KNL1, KBTBD6, THOC5, PRDM2, CDC42EP4, CD99, PRDX6, UBE2E2, DGKE, CAMK1G, MTAP, CDK1, H4C11, COMMD3, NT5E, GNG2, P3H3, MARCKSL1, LACTB, TUBGCP2, CACNA1G, RBM22, SMARCC1, CNP, CBX4, APLP1, PDE1C, MTA2, MATR3, SMARCA5, SSRP1, APOC2, MPHOSPH8, MYO6, ZNF609, AFAP1, PRKCB, SBDS, CDR2L, FTO, TMTC2, PRPF31, EPS15, STARD10, ACSS1, SERPINF1, KNOP1, GPR153, PLOD3, ARID2, ZNF629, NACC1, HEATR1, WIZ, PNP, ZMYND8, GNAO1, GTF3C1, CRYAB, GMEB1, WDR5, GSTK1, TAF11, PPA1, ICAM5, DGKB, ARHGAP17, NAT10, MAG, PGM3, CLEC3B, SLC15A2, MAD1L1, NQO1, NFIB, DR1, CAMK4, PPP2R1B, ARHGEF1, SH2D5, COL6A3, PLCL1, GLUL, CSTF2, BRMS1L, TPD52L2, PPWD1, POLDIP3, MAP2K1, ROCK1, MTREX, SPTBN2, ZC3HC1, BASP1, FOLH1, FLNA, TXNDC5, GNG7, RGS19, TSLIG3B, SNCG, MYO1B, SURF2, LSM4, SPOCK2, CDH20, DRAP1, SARM1, SMARCC2, RAB11FIP1, RFC3, SNRPA1, RBM42, CLDN3, GAS7, PRPF19, SMARCA2, EPS8L2, CYLD, RNF31, AHCYL1, MT-ND2, CDH18, NRGN, UBTD2, STX16, SCG2, RBBP7, SLC17A6, QKI, NCOA5, SEPTIN5, DHRS13, ELAVL2, ANKHD1, SCUBE1, COL6A2, LSM8, WDR3, PTGFRN, INF2, RAC3, DOCK1, SF3B5, WARS2, NUMA1, LRRTM1, NMNAT1, GNL3, HPF1, MRC1, SAAL1, CHRM1, MELTF, PPM1G, PLEKHD1, PRDX1, GLYR1, INA, CCDC12, PLXNB3, SAMD14, CALB2, SON, RAP2A, JAM3, RCC1, L3HYPDH, KCNIP2, POLR2A, FKBP7, SSB, PPP1R8, NEUROD2, TRPC3, MBOAT7, SRM, SESTD1, MAST3, RNF220, SIN3A, BAX, CALY, PRPF18, RSU1, XPC, HNRNPA3, LMAN2L, TUBB2B, SYNPO2, CDC5L, FAM133B, PLG, EVI2A, SNX7, TARDBP, AIFM1, PPP1R1B, GRM2, NEFM, TAF15, HM13, IGHMBP2, TRAF6, SELENOM, DIP2B, GPRC5B, CPSF2, SNW1, SLC13A3, MRPL19, ADH5, EWSR1, PGM5, GNL2, HMG20A, NR2C2, HMGB3, SPICE1, PCOLCE, AP3B1, SLC1A2, HNRNPK, PCDH10, FKBP9, ANKFN1, THOC1, CPNE6, ADD3, GALM, IRF2BPL, FBXL5, GATM, SLC16A1, IFIT5, RBP1, METTL3, CKAP4, TNFAIP8, METTL14, OXR1, NUCLEOLIN, MCCC1, CYP4V2, SHANK3, BAZ1B, VCAM1, STRN, ELOA, TCERG1, NEXN, SST, ZNF143, SUCLG2, ITGB1, FTH1, ZCCHC17, PCDH9, GDPD5, TAF6, NXF1, AGO1, SLC6A3, CTBP2, LRATD1, DPYSL3, SYT3, SSTR2, NTN1, ORMDL3, HP1BP3, XKR4, HNRNPU, EFNB2, SEC24D, BAP1, FSTL5, PGM2L1, SYT12, CPNE3, DKC1, SYN1, BOP1, GRM1, LAMP1, POLB, HKDC1, RDX, ACY1, NECAP2

Column: mmc8.xlsx-Table_S5_1-ASD_risk_genes_SFARI-Genes_01-13-2021_released
Caption: Supplemental Table S7
Genes (994): TRIM32, GABBR2, PTPRC, KANSL1, DENR, NFE2L3, PTCHD1, MYH4, CYP27A1, PAK2, MAGEL2, DEPDC5, IRF2BPL, KCNK7, AMT, SRPRA, CPZ, TSLIG3C, KCNJ15, DVL3, PAX6, ALDH5A1, KNG1, HIVEP2, MAOA, LEP, EP300, INTS1, NFIA, TFB2M, NUAK1, NSD2, EN2, UBE2H, KCNB1, RORB, CNTN3, EIF4E, CLTCL1, DIPK2A, SLC27A4, POLR3A, SLC7A7, MFRP, NCKAP5, TBC1D5, OPHN1, CREBBP, SIK1, DDC, CNTN6, LILRB2, ACTN4, CDH13, VEZF1, GALNT10, SYP, CEP290, TPO, GIGYF2, PAX5, NTRK3, BRSK2, GLO1, GRIA1, DAGLA, INTS6, ENPP1, SLC4A10, UNC80, GRID1, SCN1A, TM4SF20, NIPA2, NCAPH2, ZNF804A, MYOCD, ATP1A1, MNT, ZNF713, GAS2, MBD3, SHANK3, ADNP, NUP155, INPP1, PCDHAC1, SGSM3, CTNNA3, TOP3B, CACNB1, RSRC1, NR3C2, ZNF385B, DNAH17, AFF2, C12orf57, PTBP2, AHNAK, TRIM33, NTNG1, GOLM2, PATJ, KAT6A, CNTNAP5, TAF1C, P2RX5, OR1C1, SMURF1, NAV2, CLN8, FEZF2, CD99L2, UBE3C, FRMPD4, GRID2, DSCAM, PEBP4, ESRRB, STAG1, MSANTD2, DMPK, CACNA1B, HTR3C, CNTN5, SMC1A, WDFY4, MBOAT7, CADM2, ANK2, NOVA2, BBS4, CTTNBP2, CTCF, PACS1, P4HA2, PITX1, GLIS1, PNPLA7, RIMS1, POU3F3, HRAS, SOX6, PTGS2, TCF4, ZFYVE26, ANK3, ALG6, PRKAR1B, NLGN2, SLC7A5, SLC6A1, HEPACAM, SNX14, LMX1B, C15orf62, TBC1D31, PREX1, NF1, MTOR, AGMO, KATNAL2, MLANA, KCNMA1, GPC4, SON, CSDE1, CMPK2, RHOXF1, DUSP15, GALNT2, BCKDK, CACNA1F, VSIG4, DPYD, SLITRK5, PER2, ARID2, FGF14, TTN, MEF2C, PCDH19, NFIB, REEP3, SF3B1, MSL3, TRAPPC2L, KLF16, HLA-G, SRGAP3, FABP5, GRIP1, AP2S1, MRTFB, PTPN11, PPP1R9B, HECTD4, DPP4, IQSEC2, ASH1L, PPP2R1B, TM9SF4, CIB2, EEF1A2, KAT6B, ABCA13, SRSF11, TNRC6B, BRWD3, CDC42BPB, CORO1A, HSD11B1, CACNA1A, SLC24A2, KIAA1586, ROBO2, MBD5, ACHE, TSPAN17, SLC45A1, NAALADL2, GABRB3, NIPBL, NDUFA5, NRP2, CDON, BTAF1, KDM6A, TCF7L2, EXOC5, KDM4B, PCDHA12, DEAF1, ST8SIA2, FABP4, FBRSL1, OTX1, DYRK1A, CNTNAP3, ALDH1A3, GPHN, KDM5B, PHF3, GRID2IP, GRIA2, FCRL6, FOXG1, PCDH10, CDH8, ASXL3, NUDCD2, EGR3, PRICKLE2, SASH1, FAM47A, NEO1, GTF2I, MBD1, THRA, RAB11FIP5, TERB2, SLC6A4, DLX6, QRICH1, TBX1, UIMC1, IL1R2, CYFIP1, WWP1, SYN2, MEGF11, ARHGEF10, CNKSR2, MYLK, RAI1, BRCA2, PRICKLE1, EXOC6B, BCAS1, SCAF4, CNR1, RNF38, CSNK1E, DPYSL3, NSMCE3, SCN4A, EXOC3, DOCK4, NPAS2, EIF3G, MAP1A, NSD1, KIF13B, SPARCL1, PARD3B, CHRM3, POGZ, CUX2, KCND2, STX1A, KDM5C, DLGAP3, CTNND2, BCL11A, PRODH, DIXDC1, PHF8, TAOK1, PPP2R5D, DPP10, GABRG3, SLC35B1, CNOT1, SCN8A, GPR37, CUL7, RANBP17, CHD8, CASK, MEMO1, RIT2, RHEB, SYNJ1, FGFR1, DPYSL2, MSX2, PHF2, SHANK2, NR2F1, GDA, UNC13A, ADCY5, SRCAP, TDO2, SLC9A6, CHD3, HTR3A, YWHAE, CACNA1H, DLX3, TBCK, AUTS2, PLCD4, FHIT, FMR1, GABRB2, HUWE1, RASSF5, DMXL2, GRIN2A, CLCN4, AP1S2, CSNK2A1, VWA7, HYDIN, ELP4, DCC, CARD11, NCOR1, GGNBP2, GRIK3, MUC12, CC2D1A, DYNC1H1, ARHGEF9, LRP1, NRCAM, GPD2, CIC, TBR1, DMWD, GRIN1, CAPRIN1, PRKCB, SYCE1, CLASP1, DST, MKX, VAMP2, CHMP1A, CD276, BST1, TRIM23, EPC2, ATP10A, PLXNA3, TSPOAP1, GLRA2, PCDHA3, SLC25A27, MECP2, UBR1, BTRC, FOXP1, AVPR1B, GALNT8, ABCA7, SLC1A2, PRKN, WNT1, DNAH3, SCFD2, PDE1C, DNMT3A, SYAP1, CYLC2, VIL1, PJA1, PCDHA2, RIMS2, RGS7, ZBTB20, DLX2, AGO4, CPT2, HS3ST5, TEK, CLIP2, PCDHA11, DISC1, STXBP1, SATB1, PCDHA5, APBA2, UBN2, DPP6, CNTNAP2, MIB1, DOCK1, CPEB4, DYDC2, CIMAP1D, TAF1, PON1, KMT2E, MBD4, KRR1, MYO16, KMT2C, SLC22A9, PDK2, TRIO, ELAVL3, LRFN5, CAPN12, TRRAP, PLN, RBFOX1, AMPD1, BRINP3, NTNG2, ANKRD11, IQGAP3, PTEN, XRCC6, ERBIN, PHF21A, PRKCA, HERC2, DAPP1, SETBP1, NCOA1, MYH9, SMAD4, TBC1D23, RELN, CUL3, USP9Y, C4B, CHKB, CHD1, NBEA, SHANK1, ANXA1, PCDHA6, LZTS2, PCM1, NIPA1, OXT, TAF6, ARX, SEZ6L2, SLC1A1, PLAUR, YEATS2, PRUNE2, SND1, AKAP9, POMGNT1, LRRC4C, NTRK1, SCN9A, STK39, EMSY, AHDC1, CSNK1G1, TSHZ3, CHAMP1, MCPH1, GSTM1, RPS6KA3, ZNF462, ZWILCH, MARK1, TRAPPC9, ETFB, PAH, DPP3, NCKAP1, ODAD4, PCCA, PAK1, ERMN, NACC1, MUC4, ACTB, UNC79, CX3CR1, SLC6A3, PPP2CA, KMT5B, CASZ1, PLXNB1, DHCR7, PCDHA4, GIGYF1, PRPF39, CCNK, XPO1, MAOB, CSMD1, DLG1, SLC6A8, PPM1D, CDH10, OTUD7A, CHRNB3, TCF20, LIN7B, CACNA1C, DOLK, RAB43, ITGB3, ZNF827, PCDHAC2, SETD5, KCND3, CELF4, RIMS3, NXF1, RAB2A, AZGP1, ARID1B, LAMA1, SAMD11, CCIN, SHOX, COL28A1, LAMB1, SYNCRIP, ATP6V0A2, TAOK2, NEXMIF, MYO9B, RBM27, UPF3B, TSPAN7, KATNAL1, DYDC1, AVPR1A, MYT1L, AGAP1, YTHDC2, UBE3A, METTL26, TRPC6, DLGAP2, NEGR1, PIK3R2, TET3, LDLR, GUCY1A2, SLC9A9, CGNL1, CA6, PSMD12, ADSL, NUP133, DHX30, SETD2, OCRL, EPHB2, TRAF7, PHF7, AGTR2, XPC, ELOVL2, AGAP2, SLC7A3, SYN1, SUPT16H, STYK1, JARID2, SMARCC2, SET, NR4A2, SOD1, ZNF774, WASF1, PRKDC, KDM3B, DDX3X, PCDHA1, PTPRB, ITPR1, SCN2A, SKI, ZSWIM6, SORCS3, RALGAPB, MYH10, IL1RAPL1, KIF5C, AGAP5, HDAC8, LZTR1, IL1RAPL2, NLGN4X, VDR, UBR5, PTK7, LRRC1, CNGB3, WAC, PRKD2, SLC22A15, TRIP12, SH3RF3, CDKL5, ATP1A3, EPPK1, CCNG1, FAT1, RNF135, TRPM1, AR, CCT4, CTNNB1, CEP135, TSPAN4, HECW2, DLL1, BICDL1, CACNA2D1, GABRA4, STXBP5, SETDB2, GATM, RPL10, APBB1, SERPINE1, IMMP2L, LRP2, CYP11B1, CACNA2D3, GRIK2, FBXO33, THBS1, MCM4, TNS2, DNAH10, ZC3H11A, SLCO1B3, CDH9, GNAI1, GPR85, GALNT13, USP15, ILF2, ASTN2, H2BC11, SGSH, ASMT, DLG4, SSRP1, PHRF1, FBN1, RFX3, CADPS2, HMGN1, RAD21L1, TLK2, DMD, MED12L, ADSS2, OR2T10, USP45, LEO1, ADORA3, BRAF, BRD4, DRD2, SNAP25, NLGN1, HNRNPU, MEGF10, SYNE1, YY1, BIRC6, WDFY3, CELF6, POMT1, ZNF292, RPS6KA2, AGO3, VASH1, BCORL1, SBF1, GABRA3, PHB1, ST7, PCDHA13, LRRC4, ASPM, MYO5C, TRAPPC6B, ADORA2A, TUBGCP5, HLA-A, YWHAG, SOX5, ELAVL2, LNPK, CCSER1, EXT1, HCN1, BAZ2B, EFR3A, RAPGEF4, HLA-B, RLIM, CAMK2A, CACNA1I, CHD7, SNTG2, ARHGAP5, KDM4C, VPS13B, ACY1, CACNA1G, ADK, SEMA5A, NFIX, SMARCA2, RAD21, WWOX, PIK3CG, ZNF517, HOXA1, MBD6, LAS1L, GPX1, HDLBP, PLCB1, SYBU, CHM, PER1, UNC5D, CTNNA2, ZC3H4, OXTR, KPTN, NTRK2, ADCY3, CEP41, SMC3, PCCB, KRT26, FGA, SLC12A5, TET2, AGBL4, RNF25, PYHIN1, KHDRBS2, SYT1, AGO1, ARHGAP11B, USP9X, HCFC1, SPEN, GRIK4, RALA, MDGA2, CECR2, MEIS2, ZMYND8, PCDHA10, ZMIZ1, PDCD1, AGO2, DIP2C, ZNF18, CNTNAP4, CDH22, CIBAR2, SLC29A4, MAPK3, PXDN, SPAST, MYO1E, MACROD2, NLGN3, PHF12, USP7, PAPOLG, TANC2, GFAP, GNB1L, DRD1, PRKD1, SLC38A10, EBF3, SCP2, RERE, GRM7, WNK3, KCNS3, KANK1, SDC2, CDK13, PPFIA1, FXN, ATRX, TTI2, LRBA, CACNA1D, PSD3, PCDH15, APH1A, SNX5, MTF1, SETDB1, PPP1R1B, CHD2, ACTL6B, CAMK4, ARNT2, SATB2, PBX1, HLA-DRB1, GNAS, KCTD13, FBXO11, GRIK5, TECTA, NRXN1, ZNF559, OR52M1, PPP5C, TSC2, HOMER1, CNOT3, KCNQ3, TBL1XR1, MED13, PRR12, BICRA, PAFAH1B2, CADPS, GRIN2B, PLXNA4, PHIP, MED13L, KIF14, ARHGAP32, USH2A, MCM6, ABCA10, CADM1, PCDH11X, ITSN1, SMARCA4, PEX7, FRK, ASB14, FBXO40, CD38, FAN1, CHRNA7, MSR1, MTHFR, UPF2, LDB1, CDH11, CCDC88C, ZNF626, TMEM134, RAC1, DDX53, ACE, HLA-DPB1, SYNGAP1, KCNQ2, SETD1B, ADA, JMJD1C, ABAT, GRM5, SLC25A12, NAA15, KCNC1, POLA2, SMG6, KDM1B, OFD1, ERG, DLG2, ASAP2, PTPRT, ZMYM2, DIP2A, ATP2B2, KIRREL3, AHI1, TSC1, IGF1, PCDHA8, EXOC6, NR1D1, KAT2B, POT1, DOCK8, ADRB2, EP400, NRXN2, RAB39B, SYT17, ANKS1B, SETD1A, SLC25A39, KIAA0232, NRXN3, SIN3A, TBX22, KCNJ10, EIF4G1, CUX1, WDR26, GALNT14, CCDC91, DRD3, FOXP2, EHMT1, ZMYND11, CAMK2B, SPP2, DLGAP1, ESR2, HIVEP3, DNER, MYO5A, NINL, KMT2A, DDHD2, GPC6, HDAC4, PCDH9, HTR1B, KDM6B, CMIP, PACS2, OR2M4, NLGN4Y, PCDHA9, TMEM39B, NXPH1, MET, ZNF548, SAE1, CACNB2, RORA, LRFN2, ICA1, TMLHE, HNRNPH2, ZBTB16, CACNA1E, TBL1X, TERF2, TM4SF19, CNTN4, PCDHA7, CDK8
